Source: Rummagene, which extracts columns of genes from supplementary tables. Genes are given as human symbols even where the study used another organism, and not in the table's order.

Genes (168): STXBP5 ITPR1 RIMBP2 MLH1 PARD3B ANKRD11 DESI2 RPL19 ARID1B KAT2B TBR1 PSEN2 CNOT3 SUPT16H DLG2 PHF2 SPP2 CDH10 ADSS2 PPP2R5D CHD7 RIMS1 SLC6A1 SHANK1 PTEN HNRNPU MECP2 GRB10 YTHDC1 TRRAP ASXL3 FOXP1 NAA15 GALNT18 TNRC18 SIN3A NBEA ADCY9 EPB41L3 MKI67 VCP DCX CSMD1 MOV10 AHNAK DHX9 SHANK2 SLITRK5 PPM1D KMT2C WAC WDFY3 KMT2A PCOLCE ABI2 NRROS ARHGAP30 DDX3X MAP2K6 TCF4 ANK3 IQGAP3 CHD4 ARHGAP32 GRIN2B RALGAPB ZFHX3 KATNAL2 EIF4G2 CASK CSTF2T SYNGAP1 CUL7 TRIO CUL1 AGAP2 CHD2 ILF2 TNRC6B ADNP SMAD4 SCN2A ANP32A AGO4 SNX5 GABRB3 UNC80 PSME4 LAMC3 NLGN3 HIVEP3 NTNG1 SETD5 DIP2A ERBIN ALDH5A1 TSC2 SVIL CHD3 MFRP CSDE1 PTPN11 ZMYND11 ZC3H4 SMAD2 TCF7L2 POGZ ADGRL2 RELN STAM MED13L ZNF292 DSCAM GLI2 NRXN1 TUBA1A HDAC9 NEMF CRYBG3 ASH1L NCOR1 HECTD1 SETBP1 NUAK1 ANK2 CACNA2D3 TRIP12 PHIP CERT1 HTR5A BCL2L11 RAB2A TBL1XR1 CCDC88C PAX5 PASK APH1A CUL3 PHF7 NSD2 FAM8A1 SMARCC2 MYT1L RNF38 GIGYF2 CHD1 DOCK8 NAV2 CTTNBP2 CTNND2 WDR26 CTNNB1 NCKAP1 DYRK1A NFIA ADCY5 KMT5B UIMC1 RANBP2 SPAST P4HA2 KIRREL3 SRCAP EPHB2 KMT2E GRIA2 SCN1A CHD8
Column: ncomms13316-s7.xlsx-Supplementary_Data_6-Supplementary_Data_6_DN_mutations_of_the_same_189_genes_identified_from_SSC_and_ASC_in_previous_studies
Caption: Supplementary Data 6DN mutations of the same 189 genes identified from SSC and ASC in previous studies

Genes (166): STXBP1 PHF7 CSMD1 ASXL3 TNRC6B GRIN2B CHRNA7 ZNF292 SLITRK5 KIRREL3 ARHGAP30 NLGN3 AGAP2 ASH1L MECP2 ST3GAL6 EIF4G2 MED13L PARD3B P4HA2 CHD1 HECTD1 PTEN KMT2A RANBP2 ARHGAP32 UIMC1 MFRP ILF2 SHANK2 PHIP GRIN2A DCX ADCY5 CACNA2D3 NAA15 NBEA CERT1 RELN HDAC9 ERBIN KMT2C CDKL5 POGZ CTTNBP2 DNAJC6 PHF2 SYNCRIP CDC45 TUBA1A ADCY9 RIMS1 DOCK8 DHX9 SRCAP ANP32A CCDC88C TSC2 WDFY3 SVIL ZC3H4 ADGRL2 RALGAPB NEMF GLI2 RIMBP2 GIGYF2 WAC MKI67 SUPT16H GALNT18 IQSEC2 CUL7 ANK3 GRB10 SHANK1 NISCH SMARCC2 NAV2 ITPR1 MAP2K6 CDH10 ANK2 HTR5A TNRC18 GRIA2 ARID1B HIVEP3 CUL3 AGO4 CSDE1 CRYBG3 CASK IQGAP3 SYNGAP1 FAM8A1 CNOT3 SETBP1 PROX2 DLG2 NCOR1 LAMC3 AK8 FOXP1 SPAST DYRK1A ALDH5A1 KAT2B UNC80 DIP2A ZMYND11 DLGAP1 RNF38 PAX5 MLH1 CHD2 NSD2 KMT2E PASK ZMYM2 NR2E3 PTPN11 MAP3K1 PSME4 ADSS2 MOV10 NTM PCOLCE NRROS BCL2L11 PPP2R5D STAM SETD5 TCF4 NUAK1 GABRB3 CHD4 ADNP CHD8 PPM1D NTNG1 DSCAM PSEN2 TCF7L2 EPB41L3 CHD7 CSTF2T KATNAL2 CHD3 STXBP5 CTNND2 AHNAK TRRAP NFIA HNRNPU ZFHX3 MTMR12 SENP8 NRXN1 SCN1A DLG4 TRIO APH1A SMAD2 SCN2A SPP2
Column: ncomms13316-s12.xlsx-Supplementary_Data_11-Supplementary_Data_11_LGD_mutations_of_the_same_189_genes_in_ExAC
Caption: Supplementary Data 11LGD mutations of the same 189 genes in ExAC

Genes (112): SHANK1 SETD5 GRIN2B YTHDC1 CCDC88C TCF4 SCN1A MFRP DOCK8 CDKL5 MKI67 GABRB3 TSC2 PSME4 CACNA2D3 AGO4 UNC80 ADCY5 HNRNPU DLGAP1 MYT1L GIGYF2 ST3GAL6 TRRAP RAB2A CHD2 PHF7 APH1A TRIO NFIA ITPR1 NCKAP1 DYRK1A NCOR1 HTR5A STXBP5 ANKRD11 ANK2 CRYBG3 PROX2 HECTD1 CHD8 MED13L GRB10 UIMC1 TRIP12 WAC SCN2A PARD3B KMT2E DSCAM ARHGAP32 DLG2 PHF2 MECP2 EPHB2 ZNF292 STAM PASK FOXP1 P4HA2 STXBP1 ASH1L POGZ MAP3K1 RELN ABI2 SMARCC2 DHX9 NISCH ADCY9 CUL3 AGAP2 CDH10 NRXN1 PSEN2 KMT2C MLH1 SETBP1 ADGRL2 IQGAP3 CUL7 RALGAPB LAMC3 NUAK1 ARID1B RIMS1 GLI2 DIP2A AHNAK CERT1 CASK CSMD1 MOV10 NAV2 CDC45 ANK3 WDFY3 CTNND2 KAT2B PPM1D CTTNBP2 NEMF PHIP ADNP CHD7 KIRREL3 HIVEP3 SYNGAP1 SNX5 SENP8 TNRC18
Column: ncomms13316-s5.xlsx-Supplementary_Data_4-Unnamed_1
Caption: Supplementary Data 4LGD and MIS30 mutations identified in ACGC by MIPs

Genes (212): NFIA DCX SLITRK5 CUL1 HDAC9 CSMD1 WDR26 SUPT16H TNRC18 ANK2 CERT1 CACNA2D3 GRB10 NAV2 PCOLCE SPAST MOV10 ARVCF MLH1 STXBP1 ITPR1 PPM1D PLXNA3 NEMF MED13L WDFY3 SCN2A RNF38 UNC80 CHD3 SRCAP SYNCRIP SETBP1 IL27 RIMS1 SHANK2 CTNND2 CDH10 CCDC88C SVIL AGAP2 CDKL5 NTNG1 GLI2 DSCAM CTNNB1 ARHGAP30 HNRNPU ZMYND11 GIGYF1 SNX5 TCF4 CDC45 SBF1 ABI2 ST3GAL6 DDX3X TCF3 CHD4 GRIN2B ADGRL2 GRIN2A DLG4 SIN3A NSD2 ILF2 SMAD2 HIVEP3 CHRNA7 WAC AHNAK ARID1B SLC6A1 PSEN2 TRIP12 TRIO ARHGAP32 GPS1 CNOT3 SENP8 CHD1 DLG2 DESI2 PHF2 FOXP1 KMT2E RAB2A MAP3K1 DYRK1A CASK NBEA GABRB3 APOBR CSDE1 DHX9 EPHB2 PTPN11 DNAJC6 TNRC6B VCP KATNAL2 GPRIN1 MYT1L AGO4 WDR45 ARX NCKAP1 KMT5B SMARCC2 HTR5A SETD5 CSTF2T TUBA1A CRYBG3 TRRAP CHD7 CUL3 EIF4G2 ADSS2 PHIP SHANK1 KAT2B RPL19 EPB41L3 PPP2R5D IQGAP3 PARD3B ALDH5A1 ASH1L PASK SPP2 PTEN ZC3H4 AK8 IQSEC2 KDM6B RALGAPB MAP2K6 TBL1XR1 ANP32A KMT2C NLGN4X DOCK8 ADCY5 KCNH3 STXBP5 NRROS RANBP2 MECP2 GALNT18 POGZ BCL2L11 CHD8 LZTR1 ZNF292 PHF7 DIP2A YTHDC1 CHD2 NR2E3 FAM8A1 NLGN3 KIRREL3 SLC6A8 P4HA2 ADCY9 SYNGAP1 DLX3 TSC2 ASPNAT PAX5 TCF7L2 NTM CTTNBP2 STAM LAMC3 SMAD4 MKI67 PSME4 KMT2A NRXN1 APH1A FOXP3 ADNP ANK3 SLC9A3 MTMR12 NCOR1 UIMC1 PROX2 CUL7 ERBIN ZBTB45 ANKRD11 SCN1A GRIN1 RELN HECTD1 GIGYF2 RIMBP2 SKI NISCH ASXL3 GRIA2 ZFHX3 TBR1 ZMYM2 LHX1 NUAK1 NAA15 DLGAP1 MFRP
Column: ncomms13316-s2.xlsx-Supplementary_Data_1-Unnamed_1
Caption: Supplementary Data 1Selected genes and related genetic findings in SSC and ASC exome studies and SSC and AGP CNV studies

Genes (180): ADNP NRXN1 GRIN2A CACNA2D3 SCN1A BCL2L11 PTPN11 RPL19 CERT1 CHD8 CSMD1 ANKRD11 AHNAK SRCAP RIMBP2 ABI2 PHF7 SYNGAP1 FOXP1 ASXL3 CDC45 ARID1B WDFY3 PSME4 DLG4 NR2E3 HECTD1 SMARCC2 CHD2 RANBP2 NFIA SLC6A1 NTNG1 NEMF IQGAP3 MLH1 PCOLCE KMT2E EPB41L3 ZNF292 ADCY5 TBL1XR1 CSTF2T NAV2 GRB10 SCN2A TRIP12 ERBIN NCKAP1 TBR1 SETD5 NBEA SENP8 ST3GAL6 WDR26 PROX2 RAB2A CUL3 DYRK1A KATNAL2 RALGAPB DIP2A UIMC1 SUPT16H NCOR1 PARD3B KAT2B TNRC6B LAMC3 HNRNPU CHD1 SVIL TRRAP DHX9 ADSS2 HIVEP3 CNOT3 CHD3 DOCK8 AGAP2 TSC2 POGZ DLGAP1 MAP2K6 TRIO SHANK2 DESI2 RELN ANP32A PAX5 HTR5A NISCH ILF2 YTHDC1 SETBP1 SHANK1 ZC3H4 MKI67 SPP2 KMT2A SYNCRIP CSDE1 TUBA1A TNRC18 ADGRL2 PTEN NTM PSEN2 GALNT18 CUL7 GABRB3 ANK3 ZMYND11 AK8 SLITRK5 DNAJC6 CCDC88C PASK PHF2 WAC GLI2 VCP MYT1L GRIN2B CHD7 EIF4G2 SPAST STAM PPP2R5D ARHGAP30 GIGYF2 FAM8A1 STXBP1 ZFHX3 MFRP CUL1 STXBP5 ADCY9 PHIP SMAD4 PPM1D ASH1L SIN3A MED13L NRROS MOV10 ITPR1 GRIA2 APH1A KIRREL3 CDH10 UNC80 AGO4 CTTNBP2 HDAC9 DSCAM ZMYM2 CTNND2 NUAK1 SMAD2 CHRNA7 DLG2 ANK2 SNX5 CHD4 KMT2C NAA15 KMT5B NSD2 CRYBG3 CTNNB1 TCF4 MTMR12 P4HA2 ARHGAP32 EPHB2 RIMS1 TCF7L2 MAP3K1 RNF38
Column: ncomms13316-s10.xlsx-Supplementary_Data_9-Unnamed_2
Caption: Supplementary Data 9Private variant counts from 1000 Genomes Project. Private variation enumerated by gene and population. The first column is the 1000 Genomes Project population code, followed by official gene symbol, the number of private variants (AC = 1), the number of individuals in the population, and counts normalized by population size

Genes (188): ZMYM2 TCF7L2 ADCY5 PPP2R5D NEMF WDFY3 SCN1A SENP8 TUBA1A SRCAP GABRB3 CHD7 AGAP2 KATNAL2 EPHB2 KIRREL3 TRIO ST3GAL6 MAP3K1 RALGAPB VCP POGZ MFRP HDAC9 WDR26 DHX9 DDX3X FAM8A1 NAA15 KMT5B NFIA IQSEC2 CUL3 ZMYND11 IQGAP3 MLH1 ERBIN MECP2 SMARCC2 NLGN4X GRIA2 TRIP12 ADCY9 CHD3 ZNF292 ANP32A TSC2 EIF4G2 MYT1L HTR5A SHANK1 PASK ZFHX3 CASK APH1A ARID1B CHD2 ILF2 PHF7 NRROS CTTNBP2 SPP2 DLGAP1 PHF2 ARHGAP30 ITPR1 ADSS2 KMT2C CDC45 TNRC6B DSCAM SMAD2 SIN3A AHNAK SUPT16H CNOT3 NLGN3 AK8 LAMC3 CDH10 GIGYF2 YTHDC1 TBR1 NTM GRIN2B NRXN1 BCL2L11 CHRNA7 GALNT18 UIMC1 RIMS1 CUL7 AGO4 NBEA PPM1D STAM NCOR1 SMAD4 PTEN ANK3 RNF38 KAT2B SCN2A CERT1 CDKL5 RANBP2 MTMR12 CSDE1 HIVEP3 SNX5 RPL19 CSTF2T PSEN2 DCX SETD5 PHIP MOV10 MED13L DNAJC6 SYNGAP1 STXBP5 ASH1L PSME4 WAC CHD8 DOCK8 DIP2A ZC3H4 CCDC88C PCOLCE CUL1 ARHGAP32 SLITRK5 TRRAP TNRC18 UNC80 CTNND2 SVIL STXBP1 ADNP RAB2A MKI67 NISCH NTNG1 SPAST KMT2E PTPN11 CRYBG3 DLG2 CHD1 TCF4 DESI2 CHD4 RIMBP2 MAP2K6 NR2E3 GLI2 ADGRL2 PARD3B ABI2 HNRNPU DYRK1A GRIN2A CSMD1 SYNCRIP HECTD1 NCKAP1 EPB41L3 NAV2 ASXL3 PROX2 GRB10 SHANK2 P4HA2 SETBP1 SLC6A1 ANKRD11 NUAK1 CACNA2D3 FOXP1 CTNNB1 DLG4 ANK2 RELN NSD2 TBL1XR1 PAX5 KMT2A
Column: ncomms13316-s9.xlsx-Supplementary_Data_8-Supplementary_Data_8_Number_of_all_LGD_and_missense_mutations_by_gene_identified_in_ACGC; ncomms13316-s11.xlsx-Supplementary_Data_10-Supplementary_Data_10_Accessions_of_the_189_genes_used_for_the_annotation_in_ACGC_and_ExAC
Caption: Supplementary Data 8Number of all LGD and missense mutations by gene identified in ACGC

Genes (57): ST3GAL6 IQGAP3 PHF7 PROX2 MAP3K1 GRIN2B ARID1B STXBP1 SYNGAP1 DSCAM MFRP ANK3 KMT2C NRXN1 DYRK1A NCOR1 CHD8 PARD3B LAMC3 APH1A CUL3 PHIP DLG2 ARHGAP32 ANK2 MYT1L SCN2A PASK AHNAK CUL7 P4HA2 MED13L ITPR1 EPHB2 DOCK8 NCKAP1 SENP8 PHF2 SETD5 NFIA CDH10 KMT2E SNX5 YTHDC1 MOV10 SMARCC2 MKI67 POGZ ADNP NAV2 WDFY3 UIMC1 GIGYF2 ZNF292 TRIP12 RIMS1 GABRB3
Column: ncomms13316-s8.xlsx-Supplementary_Data_7-Supplementary_Data_7_Joint_rare_LGD_p-value_and_q-value_of_57_genes_with_at_least_one_LGD_mutation_identified_in_ACGC
Caption: Supplementary Data 7Joint rare LGD p-value and q-value of 57 genes (with at least one LGD mutation identified in ACGC)

Genes (28): ASH1L TRIP12 ADNP DOCK8 MED13L MECP2 TSC2 SCN2A CHD8 PHIP ITPR1 CHD2 SYNGAP1 NCOR1 WDFY3 GIGYF2 POGZ GRIN2B NCKAP1 RIMS1 STXBP1 DYRK1A ARHGAP32 SHANK1 MYT1L ZNF292 CDKL5 DSCAM
Column: ncomms13316-s6.xlsx-Supplementary_Data_5-Supplementary_Data_5_Validated_rare_missense_variants_with_CADD_score_30_in_the_29_genes_with_DN_mutation_s_identified_in_ACGC
Caption: Supplementary Data 5Validated rare missense variants (with CADD score ≤ 30) in the 29 genes with DN mutation(s) identified in ACGC

Genes (211): SIN3A NRXN1 TNRC18 NISCH MAP3K1 MECP2 MAP2K6 CNOT3 TRIP12 NCOR1 MLH1 SHANK1 STAM DYRK1A ASXL3 ANK2 RIMBP2 SMARCC2 DLG2 PPM1D CHD7 CUL7 FOXP3 SMAD4 KIRREL3 DOCK8 ITPR1 P4HA2 CDC45 PARD3B CCDC88C HNRNPU TRRAP LHX1 CRYBG3 ILF2 SMAD2 SETD5 RAB2A IQGAP3 GPS1 TCF7L2 HDAC9 APOBR WDR26 MED13L ARVCF EPB41L3 ABI2 LZTR1 GRIA2 NCKAP1 RELN HIVEP3 YTHDC1 SPAST NFIA RANBP2 DDX3X SCN1A DCX SYNCRIP TBR1 LAMC3 CASK PCOLCE FAM8A1 ADCY5 ST3GAL6 CACNA2D3 SENP8 GIGYF2 RALGAPB AGAP2 CUL1 DLX3 GRIN1 ANKRD11 NSD2 DSCAM PHIP ARHGAP30 SUPT16H ZBTB45 PTPN11 SLC9A3 NBEA DLGAP1 ADNP SHANK2 POGZ PTEN SLC6A1 GLI2 ERBIN SPP2 ZMYM2 CTNNB1 SKI CSMD1 DNAJC6 ASH1L NAA15 MFRP PASK SLITRK5 ADSS2 TCF4 SNX5 ZMYND11 ARX APH1A SBF1 DESI2 SVIL NLGN3 CHD4 ANK3 PAX5 SETBP1 ARHGAP32 CDKL5 PLXNA3 VCP ASPNAT CHD2 MOV10 TBL1XR1 GPRIN1 TUBA1A NRROS HECTD1 HTR5A PPP2R5D PSME4 FOXP1 NEMF CDH10 PROX2 TNRC6B DHX9 KCNH3 GRIN2B PHF7 CSTF2T GRB10 ADGRL2 AK8 MYT1L EPHB2 ZC3H4 AGO4 GALNT18 PSEN2 GABRB3 NLGN4X CUL3 ZFHX3 UIMC1 RPL19 MKI67 NAV2 RNF38 CHRNA7 IQSEC2 CTNND2 CERT1 KAT2B GRIN2A IL27 MTMR12 SCN2A WDR45 ZNF292 UNC80 ANP32A NTM CSDE1 NR2E3 WAC KMT5B TRIO STXBP1 EIF4G2 ADCY9 DLG4 SLC6A8 GIGYF1 CHD1 KMT2E BCL2L11 KDM6B SRCAP TCF3 SYNGAP1 KATNAL2 NTNG1 DIP2A KMT2A CTTNBP2 ARID1B RIMS1 AHNAK CHD8 WDFY3 PHF2 NUAK1 TSC2 STXBP5 CHD3 KMT2C
Column: ncomms13316-s3.xlsx-Supplementary_Data_2-Supplementary_Data_2_MIPs_of_all_213_genes
Caption: Supplementary Data 2MIPs of all 213 genes

Paper: PMC5105161
